Paper: PMC8219705
Gene lists read by software from the paper's tables and supplementary files (Rummagene). Names were converted to human gene symbols, whatever the organism studied; row order is not kept.

Column: 41467_2021_24131_MOESM11_ESM.xlsx-Sup_Fig5_c-Unnamed_16
Genes (12): CLSPN, RAD1, CDC25C, CHEK1, RAD9A, HUS1, TOPBP1, RAD17, ATRIP, CDK1, CDC25A, ATR
